Source: Rummagene, which extracts columns of genes from supplementary tables. Genes are given as human symbols even where the study used another organism, and not in the table's order.

Genes (5): BDNF ESR1 NPY TFF2 VIP
Column: ar2546.nxml--Variable
Caption: The correct table and legend is given here as Table **1**  Factor analysis on sTNFR1 and neuropeptides in serumsTNFR1ESRBN/GRPSPVIPCGRPNPYBDNF

Paper: PMC2656231
